Paper: PMC12147636
Source: Rummagene, which extracts columns of genes from supplementary tables. Genes are given as human symbols even where the study used another organism, and not in the table's order.

Column: main.nxml--siRNA_Name
Genes (9): ANAPC1 TTC28 WIZ TNKS CYLD TICRR IQGAP3 NCAPG2 FBXL17

Column: main.nxml--Gene
Genes (9): TTC28 TICRR ANAPC1 YEATS2 NCAPG2 TNKS IQGAP3 FBXL17 WIZ
